Paper: PMC8554331
Gene lists read by software from the paper's tables and supplementary files (Rummagene). Names were converted to human gene symbols, whatever the organism studied; row order is not kept.

Column: fonc-11-743990.nxml--Pathway
Caption: circRNAs. circRNA may be a potential target for cancer therapy ( Figure 4 and **Table 3**)  CircRNAs in cancer or normal cells and related m6A effectors—METTL3YTHDF2METTL3YTHDC1IGF2BP2IGF2BPsALKBH5YTHDF1IGF2BP1ZCCHC4METTL16
Genes (10): BTG2, EZH2, IGF1R, PTEN, SOX2, SQSTM1, USP8, YAP1, YY1, ZEB1

Column: fonc-11-743990.nxml--m6A_effector
Genes (8): ALKBH5, IGF2BP1, METTL16, METTL3, YTHDC1, YTHDF1, YTHDF2, ZCCHC4
